Source: Rummagene, which extracts columns of genes from supplementary tables. Genes are given as human symbols even where the study used another organism, and not in the table's order.

Genes (6): CD5, CD38, KIT, CD33, CD14, CD22
Column: Data_Sheet_1.docx-0-Fluorochrome_3
Caption: was performed with a leukemia panel at Austin Hospital Pathology, consisting of 12 stains (**Supplementary Table 1**)  Click here for additional data file

Paper: PMC6498405
